Paper: PMC6755190
Gene lists read by software from the paper's tables and supplementary files (Rummagene). Names were converted to human gene symbols, whatever the organism studied; row order is not kept.

Column: mmr-20-04-3543.nxml--A_T2DM
Caption: each metabolic disorder: T2DM, obesity, or NAFLD, according to DisGeNET database (Tables I and **II**)  Top 10 genes associated with each analyzed metabolic disease according to the DisGeNET database and the interactions with the selected miRNAsGeneGCKHNF1AHNF4AHNF1BAKT2ABCC8IRS1NEUROD1PDX1PAX4B, ObesityMC4RPPARGLEPLEPRPOMCPCSK1SIM1APOEUCP3SH2B1C, NAFLDADIPOQSIRT1NFE2L2PNPLA3TM6SF2PPARASREBF1FGF21LDLR
Genes (29): ABCC8, ADIPOQ, AKT2, APOE, FGF21, GCK, HNF1A, HNF1B, HNF4A, IRS1, LDLR, LEP, LEPR, MC4R, NEUROD1, NFE2L2, PAX4, PCSK1, PDX1, PNPLA3, POMC, PPARA, PPARG, SH2B1, SIM1, SIRT1, SREBF1, TM6SF2, UCP3
